Paper: PMC5666880
Gene lists read by software from the paper's tables and supplementary files (Rummagene). Names were converted to human gene symbols, whatever the organism studied; row order is not kept.

Column: ijms-18-02199.nxml--Gene
Caption: Available online: http://frodo.wi.mit.edu/primer3, and were produced by Tib Molbiol, Berlin, Germany (Primer sequences see **Table 3**)  qRT-PCR Primer18S RNAMMP1MMP2MMP3MMP9MMP10MMP13TIMP1TIMP2TIMP3TIMP4COL1A1COL3A1
Genes (12): COL1A1, COL3A1, MMP1, MMP10, MMP13, MMP2, MMP3, MMP9, TIMP1, TIMP2, TIMP3, TIMP4
